Paper: PMC8647008
Gene lists read by software from the paper's tables and supplementary files (Rummagene). Names were converted to human gene symbols, whatever the organism studied; row order is not kept.

Column: EMBR-22-e52058-s012.xlsx-TableEV3_signi_genes-ensembl_gene_id; EMBR-22-e52058-s012.xlsx-TableEV3_signi_genes-hgnc_symbol
Caption: (130 upregulated and 63 downregulated) (adjusted P < 0.01 and abs(log2fold) > 1.5) (Table **EV3**)  Table EV3  Click here for additional data file
Genes (188): ADGB, ADH1C, AK7, ALOX15, ANKRD66, APOD, ARL4D, ARMC3, ARRB2, ATP6V1B1, ATP6V1C2, BCL11B, BNC2, BOC, C16orf89, C6orf118, CA12, CABCOCO1, CACNG4, CAPSL, CAV1, CCDC3, CCDC74B, CCDC78, CDC25B, CDC42EP2, CDHR1, CDHR3, CDHR4, CEP126, CFAP107, CFAP126, CFAP157, CFAP221, CFAP251, CFAP263, CFAP276, CFAP43, CFAP44, CFAP52, CFAP54, CFAP57, CFAP65, CFAP70, CFAP74, CFAP91, CH25H, CHST2, CIMAP3, CIMIP1, CLU, CLXN, CRYM, CXCL1, CXCL17, CXCL6, DAW1, DKK3, DKK4, DLEC1, DNAAF1, DNAH10, DNAH3, DNAH6, DNAH7, DNAH9, DNAI1, DNAI3, DNAI7, DRC1, DRC3, DRC5, DRC9, DYDC2, DYNLT5, ECT2L, EFHC1, EFHC2, EMP1, ENKUR, ERICH3, FAM216B, FAM81B, FBLN1, FHAD1, FMO3, FN1, FOXJ1, FXYD6, GABRP, GALNT6, HES4, HR, HSPB8, HUNK, IGFL1, IL1RN, IQUB, ITGB2, JAG2, KCNE3, KCNK5, KLHL6, KNDC1, KRT14, KRT17, KRT5, KRT80, LAMA3, LCN2, LRRC46, LRRIQ1, LYZ, MAP3K19, MAP6, MCTP1, MLF1, MNS1, MSLN, MXRA5, NCMAP, NCS1, NLRP1, NRARP, ODAD1, ODAD2, ODAD4, PADI3, PALMD, PDZD2, PHLDB1, PIGR, PLAT, PLLP, PPP1R16B, PRICKLE1, PRR29, PRR5L, PTGFR, RAB37, RARRES1, RERG, RFX2, RIMKLB, RRAD, RSPH1, RSPH4A, SAXO2, SCEL, SCGB1A1, SCGB3A1, SERPINB4, SLC6A20, SLIT3, SLPI, SMAD7, SNTN, SPAG17, SPAG6, SPAG8, SPEF2, ST3GAL1, STC1, STOX1, SULF1, SULT1E1, TEKT1, TENT5B, TGM2, TINCR, TLR5, TMEM229B, TMTC1, TNS1, TOGARAM2, TPPP3, TSPAN8, TTLL9, TUB, VMO1, VWA3A, VWA3B, WFDC2, WNK2, XBP1, ZBBX, ZG16B, ZMYND10

Column: EMBR-22-e52058-s007.xlsx-TableEV4_Ciliary_genes-hgnc_symbol
Caption: that have been described to be involved in cilium structure or intra‐cilium transport (Table **EV4**)  Table EV4  Click here for additional data file
Genes (60): ACTG1, ANXA1, CCDC39, CCDC40, CCNO, CETN2, CFAP221, CFAP298, CFAP300, DNAAF1, DNAAF11, DNAAF19, DNAAF2, DNAAF3, DNAAF4, DNAAF5, DNAH1, DNAH10, DNAH11, DNAH12, DNAH14, DNAH17, DNAH2, DNAH3, DNAH5, DNAH6, DNAH7, DNAH8, DNAI1, DNAI2, DNAJB13, DNAL1, DRC1, DRC2, DRC4, EIF1, FKBP1A, FOXJ1, GAS2L2, HYDIN, LRRC56, MCIDAS, MNS1, NME8, ODAD1, ODAD2, ODAD3, ODAD4, OFD1, RPGR, RSPH1, RSPH3, RSPH4A, RSPH9, SNTN, SPAG1, SPEF2, STK36, TEKT1, TUBB

Column: EMBR-22-e52058.nxml--Target
Caption: Organoids were collected from tissue culture plates and washed twice in **1**  Primers used for RT–qPCR analysisDNAH5DNAH7DNAI1SNTNΒ‐ACTINFOXJ1SCGB1A1MUC5B
Genes (7): DNAH5, DNAH7, DNAI1, FOXJ1, MUC5B, SCGB1A1, SNTN

Column: EMBR-22-e52058-s008.xlsx-TableEV2_PCD_seqresult-ensembl_gene_id; EMBR-22-e52058-s008.xlsx-TableEV2_PCD_seqresult-hgnc_symbol
Caption: organoids grown in AO medium (Fig 3A, Appendix Fig S2 and Tables EV1 and **EV2**)  Table EV2  Click here for additional data file
Genes (201): ADGB, ADH1C, AK7, ALOX15, ANKRD66, APOD, ARL4D, ARMC3, ARRB2, ASB2, ATP6V1B1, ATP6V1C2, BCL11B, BNC2, BOC, C16orf89, C6orf118, CA12, CABCOCO1, CACNG4, CAPSL, CAV1, CCBE1, CCDC3, CCDC74B, CCDC78, CDC25B, CDC42EP2, CDHR1, CDHR3, CDHR4, CEP126, CFAP107, CFAP126, CFAP157, CFAP221, CFAP251, CFAP263, CFAP276, CFAP43, CFAP44, CFAP52, CFAP54, CFAP57, CFAP65, CFAP70, CFAP74, CFAP91, CH25H, CHST2, CIMAP3, CIMIP1, CLU, CLXN, COMP, CRYM, CXCL1, CXCL17, CXCL6, DAW1, DKK3, DKK4, DLEC1, DNAAF1, DNAH10, DNAH3, DNAH6, DNAH7, DNAH9, DNAI1, DNAI3, DNAI7, DRC1, DRC3, DRC5, DRC9, DYDC2, DYNLT5, ECT2L, EDNRA, EFHC1, EFHC2, EMP1, ENKUR, ERICH3, FAM181A, FAM216B, FAM81B, FBLN1, FHAD1, FMO3, FN1, FOXJ1, FXYD6, GABRP, GALNT6, GPR15LG, GSTA2, HES4, HR, HSPB8, HUNK, IGFL1, IL1RN, IQUB, ITGB2, JAG2, KCNE3, KCNK5, KLHL6, KNDC1, KRT14, KRT17, KRT5, KRT75, KRT80, LAMA3, LCN2, LRRC46, LRRIQ1, LYZ, MAP3K19, MAP6, MCTP1, MLF1, MNS1, MSLN, MXRA5, NCMAP, NCS1, NLRP1, NRARP, ODAD1, ODAD2, ODAD4, PADI3, PALMD, PDZD2, PHLDB1, PIGR, PLAT, PLLP, PPP1R16B, PRICKLE1, PRKCB, PRR29, PRR5L, PTGFR, RAB37, RARRES1, RERG, RFX2, RIMKLB, RRAD, RSPH1, RSPH4A, SAMD11, SAXO2, SCEL, SCGB1A1, SCGB3A1, SERPINB4, SLC6A20, SLIT3, SLPI, SMAD7, SNTN, SPAG17, SPAG6, SPAG8, SPEF2, ST3GAL1, STC1, STOX1, SULF1, SULT1E1, TEKT1, TENT5B, TGM2, TINCR, TLR5, TMEM176A, TMEM229B, TMTC1, TNS1, TOGARAM2, TPPP3, TRPV3, TSPAN8, TTLL9, TUB, VMO1, VWA3A, VWA3B, WFDC2, WNK2, XBP1, ZBBX, ZG16B, ZMYND10, ZNF114
